Paper: PMC13662919
Gene lists read by software from the paper's tables and supplementary files (Rummagene). Names were converted to human gene symbols, whatever the organism studied; row order is not kept.

Column: DataSheet1.docx-2-Tetrad_stage
Genes (12): FAU HTR1E RPS19 RPS20 RPS21 RPS23 RPS24 RPS25 RPS26 RPS27 RPS28 RPS29
